Paper: PMC11948682
Gene lists read by software from the paper's tables and supplementary files (Rummagene). Names were converted to human gene symbols, whatever the organism studied; row order is not kept.

Column: 12935_2025_3750_MOESM8_ESM.csv--Gene
Genes (904): A2M, ABCC5, ABCD1, ABHD2, ABL2, ACADVL, ACOT13, ACOT2, ACOT9, ACSL1, ACYP2, ADAM28, ADAM8, ADAMDEC1, ADGRE2, ADM, AGAP3, AHCY, AHR, AKAP9, AKR1B1, AKT1S1, ALAS1, ALCAM, ALDH1A1, ALDH9A1, ALDOA, ALOX5AP, ANKRD10, ANKRD12, ANKRD22, ANKRD44, ANPEP, ANXA2, ANXA6, AOAH, AP1B1, AP2A2, APOBEC3A, APOBEC3C, APOBR, APOC1, APP, AQP9, ARFGAP2, ARFGAP3, ARGLU1, ARHGAP15, ARHGAP26, ARHGAP45, ARHGAP9, ARHGEF1, ARL2, ARL5A, ARL6IP5, ARLN, ARPIN, ASGR1, ATF3, ATF5, ATF7IP, ATG7, ATIC, ATM, ATP13A3, ATP6V1F, ATRX, AVPI1, AZI2, B4GALT5, BAG3, BAIAP2, BASP1, BAZ1B, BAZ2A, BAZ2B, BCKDK, BCL2A1, BEST1, BEX3, BID, BIN1, BLNK, BLOC1S2, BNIP3, BNIP3L, BRD2, BRI3, BSCL2, BST1, BTG1, BTG2, BTN3A2, BUB3, C12orf57, C19orf38, C1QA, C1QB, C1QC, C1orf122, C1orf162, C2, C3, C3AR1, C5AR1, CAB39, CAMLG, CAPG, CARD19, CARD9, CCDC167, CCDC50, CCL2, CCL20, CCL4L2, CCL7, CCL8, CCNL1, CCR5, CCRL2, CD109, CD163, CD276, CD300A, CD300LF, CD302, CD4, CD44, CD46, CD48, CD52, CD59, CD74, CD82, CDC26, CDKN1A, CEBPA, CEBPB, CEBPZ, CEMIP2, CFD, CFLAR, CHLSN, CHMP4B, CHPT1, CIITA, CIMAP1B, CINP, CIRBP, CITED2, CKS2, CLEC10A, CLEC4E, CLEC5A, CLIC1, CLTC, CMKLR1, CMPK2, CNIH4, CNOT2, CNP, CNTRL, COA1, COPG1, CORO1C, COX20, COXFA4L3, CPPED1, CPSF6, CPVL, CREB3, CREB5, CREBL2, CREBRF, CRYL1, CSF1R, CSF2RA, CSGALNACT2, CST3, CST6, CSTB, CTBS, CTNND1, CTSB, CTSC, CTSD, CTSL, CUX1, CXCL10, CXCL12, CXCL2, CXCL3, CXCL8, CXCR4, CXXC5, CYB5R1, CYBB, CYFIP1, CYSTM1, CYTH4, CYTIP, DAB2, DCAF11, DCAF12, DCP2, DDA1, DDIT3, DDIT4, DDX39A, DDX3X, DDX5, DDX60L, DENND5A, DMXL2, DNAJA4, DNAJB1, DNAJB4, DNAJC21, DOCK2, DPYSL2, DRAM1, DRAM2, DST, DSTN, DUSP1, DUSP22, DUSP23, DUT, DYRK4, EAF1, EEA1, EGLN1, EGR1, EGR2, EGR3, EIF2AK4, EIF3E, EIF3L, EIF4A2, EIF4A3, EIF4B, EIF4E2, ELAVL1, ELF1, ELL2, ELMO1, ELOVL5, EMB, EMP3, ENG, ENO1, ENOPH1, ENPP2, ENTPD1, EOLA2, EPB41L2, EPHX1, EPS15, EPSTI1, EREG, ERN1, ERO1A, EVI2A, EVI2B, F13A1, FABP5, FAM107B, FAM111A, FAM20A, FAM20C, FAM53C, FBP1, FBXL15, FBXO6, FBXW5, FCGR2A, FCGR3B, FCGRT, FCHSD2, FCN1, FDFT1, FEZ2, FGD2, FGR, FIBP, FLI1, FLNA, FLVCR2, FMNL1, FMNL3, FN1, FNBP4, FNDC3B, FNIP2, FOLR2, FOS, FOSB, FOSL2, FPR1, FPR3, FRMD4A, FRMD4B, FRYL, FTH1, FUCA1, FURIN, FUS, G0S2, GADD45B, GADD45G, GAL3ST4, GALNS, GAPDH, GAS6, GATAD1, GBP1, GBP5, GCHFR, GDE1, GIMAP1, GIMAP7, GIMAP8, GLIPR1, GLIPR2, GLRX2, GLUL, GMFB, GMPR, GNA12, GNA15, GNAS, GNG5, GNPDA1, GOLGB1, GOLIM4, GPAT4, GPCPD1, GPI, GPN3, GPR183, GPR34, GPR84, GPX3, GRB2, GRK2, GRPEL1, GSDME, GSTO1, GTF2H1, GTF2I, GYPC, H2AX, H2AZ1, H4C3, HACD4, HBEGF, HCFC1R1, HCST, HEBP2, HELZ2, HERC2, HERPUD1, HERPUD2, HES1, HES4, HIF1A, HIPK2, HK2, HK3, HLA-DMA, HLA-DMB, HLA-DOA, HLA-DPA1, HLA-DPB1, HLA-DQA1, HLA-DQA2, HLA-DQB1, HLA-DQB2, HLA-DRA, HLA-DRB1, HLA-DRB5, HMGB1, HMGB2, HMGCL, HMOX1, HMOX2, HNRNPA2B1, HP1BP3, HPS5, HPSE, HS3ST1, HSD17B10, HSD3B7, HSP90AA1, HSP90AB1, HSPA1A, HSPA1B, HSPA8, HSPD1, HSPH1, HVCN1, ID3, IDI1, IER2, IFI30, IFI35, IFI6, IFIT1, IFIT2, IFIT3, IFITM1, IFITM3, IFRD1, IGF2R, IGFBP4, IGSF6, IKBKE, IL10, IL18BP, IL1RN, IL32, IL4I1, IL7R, INF2, INHBA, INPP5D, IPO7, IRAK1, IRF7, IRF8, ISCA2, ISG15, ISG20, ITGA5, ITGAX, ITGB7, ITM2B, ITPR2, ITPRID2, IVNS1ABP, JOSD2, JUN, JUNB, KCNK6, KCNMA1, KCNN4, KCTD12, KDM5C, KIFC3, KLF2, KLF4, KLHDC3, KMO, KPNA2, KYNU, LACTB, LDHA, LDHB, LGALS1, LGALS3, LHFPL2, LILRA5, LILRB3, LILRB5, LIMS1, LMBRD1, LMF2, LNPEP, LONP1, LPAR6, LSP1, LTC4S, LUC7L2, LUC7L3, LY6E, LYPLAL1, MAF, MAN2B1, MAP3K8, MAPK13, MAPK6, MAPKAP1, MAPRE2, MARCO, MAX, MBD2, MBOAT7, MBP, MCEMP1, MCM5, MCOLN1, MCRIP2, MCUB, MDH1, MDM2, ME1, ME2, MEF2A, MEF2C, MFSD12, MGST2, MIF, MILR1, MIS18BP1, MITF, MKNK1, MKNK2, MMP19, MMP24OS, MORC3, MPEG1, MPHOSPH6, MRAS, MRC1, MRPL22, MRPL27, MS4A4A, MS4A6A, MS4A7, MT-ND2, MT1E, MT1F, MT1G, MT1X, MT2A, MTF1, MTHFS, MX1, MXD1, MYD88, MYL6, MYLIP, MYO1G, MYO5A, MYOF, NAAA, NADSYN1, NAF1, NAIP, NARF, NASP, NCBP2AS2, NCEH1, NCF2, NCOA7, NDRG1, NDUFB8, NEMF, NEU1, NFATC2IP, NFIC, NFKBIZ, NHERF1, NIBAN2, NINJ1, NIPA2, NKTR, NOP53, NOP58, NOPCHAP1, NPC1, NR1H3, NR4A1, NR4A2, NSA2, NT5C2, NT5C3A, NUCKS1, NUDT4, NUFIP2, NUPR1, NUS1, NXF1, OAS1, OAS2, OAS3, OASL, OGFOD3, OGFR, OLFML2B, OLFML3, OLR1, OPN3, OPTN, ORMDL2, OSBPL1A, OSCAR, OSM, OTUB1, OTULINL, OVCA2, OXA1L, OXSR1, P2RY11, P4HA1, PANK2, PARP1, PATL1, PCF11, PCM1, PDCD4, PDE4DIP, PDLIM7, PDXK, PEBP1, PEPD, PFKFB3, PFKP, PGAM1, PGK1, PGRMC1, PHACTR2, PHC2, PHKG2, PHLDA1, PIK3R1, PIM1, PIM3, PITHD1, PKM, PLAAT3, PLAUR, PLD4, PLIN2, PLP2, PLSCR1, PLTP, PMAIP1, PMP22, PNISR, PNN, POLR1F, POR, PPARD, PPARG, PPIF, PPP1R10, PPP1R14B, PRAM1, PRCP, PRKACB, PRKDC, PROCR, PRPF38B, PRXL2A, PRXL2C, PSMA6, PSMC1, PTK2B, PTPN12, PTPN18, PTPN7, PTPRJ, PXDC1, QSOX1, RAB13, RAB42, RAB5IF, RAB7B, RABGEF1, RALA, RAPGEF1, RAPGEF2, RARA, RASA4, RASGRP3, RASSF1, RASSF4, RB1, RBBP7, RCSD1, REL, RFX5, RGCC, RGL1, RIPK2, RLIM, RMDN3, RNASE1, RNASE2, RNASE6, RNASEH2B, RNF40, RO60, RPL5, RPS27L, RPS6KA4, RRAGA, RRAGC, RSAD2, RSBN1L, RSRC2, RSRP1, S100A10, S100A11, S100A6, S100A8, S100A9, SAMD9, SAR1A, SATB1, SCARB1, SCARB2, SCCPDH, SCD, SDC4, SDF2L1, SDS, SEC61G, SELENON, SELENOP, SELPLG, SENP6, SERPINA1, SERPINB9, SERPINF1, SERPINH1, SERTAD1, SF3A1, SFMBT2, SGMS1, SH2B3, SH3BGRL3, SH3BP5, SHKBP1, SIGLEC1, SIGLEC10, SIGLEC9, SIPA1L1, SLAMF9, SLC11A1, SLC16A10, SLC16A3, SLC17A5, SLC1A5, SLC20A1, SLC25A19, SLC25A37, SLC29A1, SLC2A3, SLC2A5, SLC2A8, SLC35B1, SLC39A11, SLC39A8, SLC3A2, SLC40A1, SLC43A2, SLC43A3, SLC49A3, SLC4A7, SLC52A2, SLC6A6, SLC71A2, SLC7A5, SLC9A9, SLCO2B1, SMAP2, SMARCA2, SMARCC2, SMCO4, SNAI1, SNAP23, SNRPN, SNX10, SNX18, SNX29, SNX5, SNX6, SOD2, SORBS3, SPATA13, SPHK1, SPINT1, SPOP, SPP1, SPRED1, SQOR, SRGN, SRI, SRSF1, SRSF11, SRSF3, SRSF7, ST14, ST6GAL1, STAB1, STAT5A, STING1, STK17A, STMN1, STX11, STXBP2, SUMF2, SUN2, TAF15, TBC1D14, TBC1D2, TBL1XR1, TBXAS1, TCERG1, TCF12, TCF4, TCP1, TDP2, TECR, TENT2, TET2, TGFBI, TGIF1, TGM2, THAP2, THBD, TIMP1, TIPE2, TK2, TLNRD1, TLR4, TLR7, TM6SF1, TM7SF3, TMED5, TMEM14C, TMEM167A, TMEM176A, TMEM176B, TMEM37, TMEM86A, TMPO, TNFRSF12A, TNFSF13, TNRC6B, TOB1, TOLLIP, TOM1, TOR1AIP1, TOR1B, TP53I3, TPCN1, TPI1, TPM4, TPT1, TRA2B, TRAF1, TREM1, TREM2, TRIM21, TRIM25, TRMT1, TSC22D2, TSC22D3, TSPAN4, TTC3, TUBA1C, TUBB4B, TUBB6, TXN, TXNRD1, TYMP, U2SURP, UBA1, UBA6, UBASH3B, UBB, UBD, UBE2J1, UBE2S, UBE2Z, UBTD1, UBXN1, UPF2, UPP1, USB1, USP12, USP18, USP36, VAMP5, VASP, VAV1, VCAN, VEGFA, VIM, VKORC1, VMO1, VOPP1, VPS36, WARS1, WASHC2A, WDR45, WDR74, WIPI1, WIPI2, WTAP, WWP1, YPEL3, YTHDC1, ZBTB38, ZC3H12A, ZFHX3, ZFP36, ZFP36L2, ZNF292, ZNF511, ZNF622

Column: 12935_2025_3750_MOESM9_ESM.csv--Gene
Genes (121): AIF1, ANXA2, APOC1, APOE, ASAH1, BRI3, BTG1, C1QA, C1QB, C1QC, CAPG, CCL2, CCL3, CCL3L1, CCL4L2, CCL5, CCL8, CD14, CD163, CD2, CD3D, CD3E, CD63, CD68, CD69, CD7, CD74, CD8A, CFD, COXFA4L3, CREG1, CREM, CRIP1, CSF1R, CST3, CST7, CSTB, CTSB, CTSC, CTSD, CTSH, CTSL, CTSS, CTSZ, CXCL10, CXCL2, CXCL3, CXCL8, CXCL9, CXCR4, CYBB, DAB2, DUSP4, EZR, FCER1G, FCGR2A, FCGR3A, FCGRT, FN1, FTH1, FTL, G0S2, GLUL, GPNMB, GRN, GSN, GZMA, GZMK, HLA-DPA1, HLA-DPB1, HLA-DRA, HLA-DRB1, HMOX1, IER3, IFI27, IFI30, IFITM3, IL1B, IL32, LGALS1, LGALS3, LGMN, LILRB4, LTB, LYZ, MAFB, MARCKS, MMP9, MS4A4A, MS4A6A, MS4A7, NKG7, NPC2, NUPR1, PLAUR, PLD3, PLTP, PSAP, PTPRCAP, RNASE1, RNF130, S100A11, S100A9, SELENOP, SERPINA1, SERPING1, SGK1, SOD2, SPI1, SPOCK2, SPP1, TGFBI, TIMP1, TMEM176A, TMEM176B, TREM2, TSC22D3, TUBA4A, TYMP, TYROBP, ZFP36L2
